Gene lists read by software from the paper's tables and supplementary files (Rummagene). Names were converted to human gene symbols, whatever the organism studied; row order is not kept.

Genes (34): ACE, ADORA1, ADORA2A, ADORA3, AKR1B1, AKR1C3, ALOX12, ALOX15, CA12, CA2, CDC25A, CDC25B, CYP19A1, EGFR, ESR1, ESR2, HMGCR, IGFBP3, KDM2A, LDLR, MCL1, MME, MMP12, MMP13, MMP14, MMP2, MMP3, MMP8, MMP9, PPARA, PTPN1, SCAP, SREBF2, TYR
Column: ECAM2021-3155266.nxml--Gene_name
Caption: network for the treatment of hyperlipidemia with D. odorifera leaf extract, were shown in **Table 1**  Targets gene name with degree ≥10SCAPSREBP2HMGCRLDLRCYP19A1MMP2MMP9PPARAAKR1B1EGFRESR1ESR2MMP13ADORA2AAKR1C3CDC25AMMP12PTPN1ADORA1ALOX12CDC25BFNTA, FNTBMCL1MMEMMP14MMP3ACEADORA3ALOX15CA12CA2IGFBP3KDM2AMMP8TYR

Paper: PMC8723852
